Paper: PMC11729888
Source: Rummagene, which extracts columns of genes from supplementary tables. Genes are given as human symbols even where the study used another organism, and not in the table's order.

Column: 41598_2025_85450_MOESM2_ESM.pdf-5-Unnamed_0
Genes (7): LEF1, MEF2A, NR3C1, PBX1, PGR, RUNX1, SOX5
